Paper: PMC3146039
Source: Rummagene, which extracts columns of genes from supplementary tables. Genes are given as human symbols even where the study used another organism, and not in the table's order.

Column: fphys-02-00041.nxml--TLRs
Caption: be largely divided into two subgroups, extracellular and intracellular, depending on their cellular localization. TLR**1**  Toll-like receptors and their principal ligandsTLR1TLR2TLR3TLR4TLR5TLR6TLR7TLR8TLR9TLR10TLR11
Genes (10): TLR6, TLR10, TLR3, TLR1, TLR9, TLR8, TLR7, TLR4, TLR5, TLR2
